Paper: PMC6258046
Gene lists read by software from the paper's tables and supplementary files (Rummagene). Names were converted to human gene symbols, whatever the organism studied; row order is not kept.

Column: v1.xml-Table_1-Antigen
Genes (9): CD14, CD19, CD4, KIR2DL1, KIR2DL3, KIR3DL1, KLRC1, LAMP1, NCAM1
